Gene lists read by software from the paper's tables and supplementary files (Rummagene). Names were converted to human gene symbols, whatever the organism studied; row order is not kept.

Genes (33): ABCD1 ADAR AP5Z1 ATL3 BICD2 CAPN1 CPT1C CYP2U1 CYP7B1 DDHD1 DDHD2 ERLIN2 FA2H GCH1 HSPD1 IFIH1 KIF1A KIF1C L1CAM MFN2 OPA1 PLP1 PNPLA6 POLR3A REEP1 SETX SPAST SPG11 SPG7 TRPV4 TUBB4A WASHC5 ZFYVE27
Column: fneur-09-00981.nxml--Unnamed_1
Caption: of variants and their confirmation by Sanger sequencing, 85 known or probable pathogenic variants (1**2**)  List of mutations in 70 patients with confirmed diagnosisGeneCYP2U1CPT1CCYP7B1DDHD1OPA1FA2HKIF1AKIF1CPLP1SPG11DDHD2SPG7WASHC5SPASTTRPV4ERLIN2CAPN1IFIH1SETXL1CAMHSPD1PNPLA6ADARGCH1AP5Z1BICD2ABCD1ZFYVE27REEP1TUBB4APOLR3AATL3MFN2

Genes (113): ABCD1 ACBD5 ADAR AFG3L2 ALDH18A1 ALS2 AMPD2 AP4B1 AP4E1 AP4M1 AP4S1 AP5Z1 ARL6IP1 ARSI ATAD3A ATL1 ATL3 ATP13A2 ATP2B4 B4GALNT1 BICD2 BSCL2 CAPN1 CCT5 COASY CPT1C CYP27A1 CYP2U1 CYP7B1 DARS2 DDHD1 DDHD2 DSTYK DYNC1H1 ENTPD1 ERLIN1 ERLIN2 EXOSC3 EXOSC8 FA2H FARS2 FBXO7 FLRT1 GAD1 GBA2 GCH1 GDAP1 GDAP2 GJA1 GJC2 GLB1 HSPD1 IBA57 IFIH1 KCNA2 KIF1A KIF1C KIF5A KY L1CAM LYST MAG MARS2 MFN2 MTHFR NIPA1 NPC1 NT5C2 OPA1 OPA3 PANK2 PEX16 PGAP1 PLA2G6 PLP1 PNPLA6 POLR3A RAB3GAP2 REEP1 REEP2 RNASEH2B RTN2 SACS SAMHD1 SELENOI SERAC1 SETX SLC16A2 SLC33A1 SOX10 SPART SPAST SPG11 SPG21 SPG7 TECPR2 TFG TRMT5 TRPV4 TTC19 TUBB4A UBQLN2 UCHL1 USP8 VAMP1 VCP VPS37A VRK1 WASHC5 WDR48 ZFR ZFYVE26 ZFYVE27
Column: Table_1.DOCX-0-Gene
Caption: to the Harding criteria (8). Genes universally recognized to be responsible for HSP (Table **S1**)  List of genes associated with hereditary spastic paraplegia and included in the targeted resequencing gene panel  Click here for additional data file

Paper: PMC6289125
